Gene lists read by software from the paper's tables and supplementary files (Rummagene). Names were converted to human gene symbols, whatever the organism studied; row order is not kept.

Genes (6): CD22, TNFRSF8, ERBB2, CD33, CD274, EGFR
Column: CroatMedJ_60_0284.nxml--Biomarker

Paper: PMC6563176
